Gene lists read by software from the paper's tables and supplementary files (Rummagene). Names were converted to human gene symbols, whatever the organism studied; row order is not kept.

Genes (795): AAAS, ABCA7, ABCC5, ABCF1, ABHD16A, ACIN1, ACLY, ACVR1B, ACVR2A, ACVR2B, ADH5, ADNP, AFF4, AGPAT1, AHCTF1, AKAP11, AKAP9, AKT2, ALDH18A1, ALDH5A1, ALDH8A1, ALMS1, ALS2, AMD1, AMPD2, ANAPC13, ANKHD1, ANKRD11, ANKRD13D, AP1G1, APAF1, APC, APRT, ARHGAP28, ARHGEF7, ARID1A, ARID3B, ARID4B, ARIH2, ARL16, ARL5B, ARL6IP1, ARL6IP6, ARMC2, ASB1, ASH1L, ASPNAT, ASXL1, ASXL2, ATAD2B, ATG14, ATG16L2, ATM, ATOSA, ATP13A2, ATP2B1, ATP5MC2, ATP7B, ATRX, ATXN1, ATXN2L, ATXN7, ATXN7L3, AUTS2, AXIN2, B2M, BAG6, BAK1, BAMBI, BBS10, BCL2L11, BCL7C, BCL9, BICRA, BLTP3A, BPTF, BRCA1, BRD2, BRD3, BRD8, BRMS1L, BRPF3, BRWD1, BTAF1, BTBD3, BTBD7, BTN3A1, BTN3A3, BTRC, BYSL, C5orf24, C8G, CABIN1, CACNB2, CAD, CALML6, CAMKK2, CARF, CASP9, CBX1, CBX2, CBX5, CCAR1, CCDC14, CCDC47, CCNJ, CCNL1, CCNT1, CCNT2, CD160, CD46, CDAN1, CDC25A, CDC25C, CDC42, CDC5L, CDCA3, CDK17, CDK6, CDKN1A, CENPQ, CENPT, CEP152, CFB, CFHR2, CHD4, CHD7, CHTF18, CHUK, CIC, CKAP5, CLCN6, CLCN7, CLDN9, CLIP1, CLK1, CLK4, CLN8, CMTM4, CMTR1, CNIH4, CNNM2, CNTRL, COL1A1, COL1A2, COL21A1, COL27A1, COL3A1, COL4A1, COMMD4, COMMD6, COPS7B, COPZ1, CPAP, CPT1B, CRAMP1, CREBL2, CREBRF, CRNKL1, CSNK2A1, CSRNP3, CTDSP2, CTNNAL1, CTNNB1, CTNNBL1, CUTA, CUZD1, CYP26B1, CYTH1, DBN1, DCAF4L2, DCAF8, DCST2, DCTN4, DDX17, DDX5, DDX6, DEK, DENND3, DENND4B, DESI2, DHX30, DHX37, DHX57, DHX9, DICER1, DIDO1, DIP2A, DLK1, DLX5, DMTF1, DNAAF9, DNAJC11, DNAJC27, DNHD1, DNMT3A, DOCK5, DPY19L4, DSTYK, DUT, DYNC1LI2, DYNLL1, E2F1, E2F3, E2F6, EAF1, EARS2, ECT2, EDC4, EDRF1, EEF1A1, EEF1E1, EEF1G, EEF2, EFCAB13, EFCAB14, EHBP1L1, EIF3E, EIF3F, EIF4B, EIF4G3, ELMO2, ELP1, EMC1, EML1, EP300, ERCC6L, ESRP1, ESRP2, ETNK2, ETV6, EWSR1, EXD3, EXO1, EXOC2, EXOC7, EXOSC10, EYA4, EZH1, EZH2, F2, FAM117B, FAM171A2, FAM3A, FANCA, FANCE, FBN1, FBXL19, FBXL3, FBXO11, FEM1C, FEN1, FGD2, FNDC9, FOXK1, FOXO3, FPGT-TNNI3K, FUBP1, FUS, GAREM2, GATAD2B, GCC2, GCLC, GCN1, GFPT1, GGA2, GIGYF1, GINS1, GLI3, GLO1, GLRX2, GLYR1, GMNN, GNRH1, GOSR1, GPAM, GPN1, GSK3B, GSTM2, GXYLT1, H2AX, HARS1, HAUS2, HAUS3, HBP1, HCFC1, HDAC4, HEATR6, HELZ, HERC1, HERC2, HIPK2, HMGA2, HMOX1, HNRNPA1, HNRNPH1, HNRNPL, HNRNPM, HNRNPU, HOXA6, HOXC10, HOXC13, HP1BP3, HSD17B3, HSPB1, HUWE1, IFT38, IGF1R, IGF2BP2, IL17B, ILF3, IMP3, IMPDH2, INO80D, INPP5E, INPPL1, INTS8, IP6K2, IQCE, IRF1, IRF9, ISLR2, JARID2, KANK2, KAT6A, KAT6B, KCNJ14, KDM6B, KHDRBS1, KIF11, KIF1A, KIF1B, KIF2C, KIF3B, KIF4A, KIFC1, KIFC2, KLF11, KLHL3, KMT2A, KMT2C, LAMB1, LARS1, LATS1, LATS2, LBR, LCA5, LCLAT1, LCOR, LCORL, LEFTY1, LENG8, LIMA1, LLGL1, LMAN2L, LMNB1, LMNB2, LONRF2, LRRFIP1, LSM14B, LUC7L, LUC7L2, LUC7L3, LYPLA2, LYRM7, MAGEA12, MAGI1, MAPK1, MARCKSL1, MATCAP1, MATR3, MAZ, MBD6, MBTD1, MCCC2, MCM2, MCM3, MCM3AP, MCM4, MCM7, MDM4, MDN1, MED23, MEGF8, MEIS1, METTL21A, MEX3A, MFN2, MGA, MGAM, MIB1, MINDY2, MKI67, MLF2, MMS19, MMS22L, MMUT, MPDZ, MROH1, MROH7, MRS2, MS4A14, MSANTD2, MSH6, MTCL2, MTMR4, MTNAP1, MTR, MTSS2, MYBBP1A, MYCBP2, MYH10, NAA15, NAA25, NACA, NAV3, NCAPG, NCKAP5L, NCOA6, NDFIP1, NDUFAF7, NECAP1, NEIL1, NEMP1, NF1, NFAT5, NFIB, NFKBIZ, NHSL1, NID1, NISCH, NKAPD1, NKTR, NMRK2, NOB1, NOP10, NOP2, NOP53, NOVA1, NPEPL1, NPHP3, NPM1, NR2C2, NRF1, NSRP1, NUDT21, NUP214, NUP42, NUSAP1, OBSCN, OGT, OSGEPL1, OTUD4, PAN2, PAN3, PARP1, PARP10, PARP15, PAXBP1, PBRM1, PBX2, PCBP2, PCM1, PCMTD2, PCNT, PDCD11, PDE3B, PDE4D, PDPK1, PDZD2, PER2, PEX1, PEX14, PFAS, PFDN6, PHB1, PHC3, PHIP, PHRF1, PKD1, PKD2, PLAGL2, PLCG1, PLXNA3, PLXNB1, PNN, POGZ, POLE, POLQ, POLR3E, POM121, POU2F1, PPFIA4, PPIL1, PPIL4, PPP1CC, PPP1R12C, PPP1R9A, PPP3R1, PPP6R3, PPRC1, PPT2, PRDM1, PREB, PRICKLE4, PRIM1, PRKAB2, PRPF39, PRPF40A, PRPF40B, PRPF8, PRR14L, PRRC2A, PRRC2B, PRRC2C, PSMA2, PSMC3IP, PSME3IP1, PSME4, PTCD3, PTCH1, PTGS2, PTK7, PTP4A1, PTPN11, PTPN14, PTTG1, PUM2, PYGO2, RAB2A, RAB36, RACK1, RALGAPB, RANBP10, RANBP2, RANBP9, RAPGEF1, RAPGEF6, RASA1, RASA2, RASAL2, RBFOX2, RBL2, RBM12, RBM19, RBM33, RBM39, RBM4B, RBM6, RBSN, REPS1, REV1, RHBDD1, RHOT1, RHOT2, RICTOR, RING1, RMND5A, RNF123, RNF2, RNF38, RNF44, ROCK2, RORA, RPAP1, RPL10, RPL12, RPL13, RPL14, RPL15, RPL19, RPL21, RPL26, RPL27A, RPL3, RPL30, RPL31, RPL5, RPL6, RPL7L1, RPLP0, RPLP1, RPP30, RPRD2, RPS17, RPS2, RPS23, RPS24, RPS27, RPS27A, RPS3, RPS3A, RPS6, RPS6KB1, RPS7, RPS8, RPS9, RRM2, RSRC2, RSRP1, RUFY2, RUFY3, RUNX1T1, SCARB1, SCLY, SEC16A, SEC63, SECISBP2, SELENBP1, SEMA4C, SENP1, SENP3, SERINC3, SERTAD2, SETD1B, SF1, SFI1, SFPQ, SH3BP5, SHKBP1, SKIC2, SLC12A4, SLC2A3, SLC35A1, SLC5A6, SLC7A6, SMARCA4, SMARCAD1, SMARCC1, SMARCC2, SMG1, SMG5, SMURF1, SNRNP200, SNRNP48, SNRPA1, SNX6, SNX9, SON, SOX4, SP1, SP3, SP4, SPATS2, SPEN, SPG11, SPTBN1, SREK1, SRGAP3, SRRM2, SRRT, SRSF11, SRSF6, SRSF7, SSNA1, ST3GAL5, STAT6, STAU1, STK35, STK4, STRIP1, STX16, SYVN1, TAF1, TAF1C, TAF6L, TAOK1, TBC1D14, TCERG1, TCP11L1, TDRD3, TET3, TEX15, TGFBI, TGIF2, TGOLN2, THOC2, THRAP3, TIA1, TIMM9, TJAP1, TMEM126A, TMEM147, TMEM161B, TMEM187, TMEM33, TMEM43, TMEM94, TMPO, TNPO3, TNRC6A, TNRC6B, TNS2, TOMM20, TOP3A, TOR1AIP2, TPO, TPRKB, TPT1, TRAF1, TRAIP, TRIM65, TRIR, TRRAP, TSC1, TSC2, TSNARE1, TSPYL4, TSR1, TTI1, TTLL4, TUBA1B, TUBB, TUBGCP6, TUSC1, TUT1, TXLNA, UBAP1, UBE2E3, UBE2G2, UBE3B, UBN2, UBR1, UBR4, UBR5, UBTD2, UFC1, UGDH, ULK1, UQCC2, USP24, USP34, UTP14C, UTP25, VASH1, VAV2, VCF1, VEGFA, VPS13B, VPS39, VPS41, WASHC2C, WDR37, WDR6, WDR62, WDR77, WNK1, XPO1, YLPM1, YTHDC2, ZAP70, ZBTB21, ZBTB3, ZBTB39, ZBTB43, ZBTB5, ZC3H11A, ZC3H7B, ZC3H8, ZCCHC14, ZDHHC17, ZER1, ZFC3H1, ZFHX3, ZFP37, ZFP90, ZFYVE16, ZKSCAN8, ZNF12, ZNF207, ZNF214, ZNF236, ZNF260, ZNF264, ZNF318, ZNF33A, ZNF384, ZNF417, ZNF426, ZNF432, ZNF493, ZNF512B, ZNF532, ZNF562, ZNF581, ZNF587, ZNF594, ZNF608, ZNF618, ZNF638, ZNF667, ZNF780A, ZNF793, ZSCAN29, ZXDC
Column: oncotarget-07-12598-s002.xls-OvCa-specific_functional_LMCePs-mRNA
Caption: a total of 1270 miRNA-mediated ceRNA crosstalk between lncRNAs and mRNAs (LMceCTs) were identified (**Supplementary File 1**)

Genes (802): A2M, AADAT, ABCA7, ABCC1, ABHD17C, ABI2, ACOT12, ACSF2, ADAD2, ADAM17, ADH5, ADRM1, AGER, AGFG1, AGO3, AGPAT1, AGTR2, AHCYL2, AK3, AKAP11, AKT2, AKT3, ALDH2, ALKBH6, AMELX, AMMECR1, AMOT, AMZ1, ANKHD1, ANKRD11, ANKRD13D, ANKRD52, ANO3, ANPEP, ANXA1, AP1G1, AP2B1, APP, APRT, ARF6, ARHGAP1, ARHGEF12, ARL14, ARL2BP, ARMC2, ARMC7, ARPC5, ARPC5L, ARX, ASPNAT, ATAD3A, ATF4, ATP5F1B, ATP6V1B2, ATP6V1E1, B2M, B3GNT3, BAG6, BARX2, BATF2, BBX, BCL2L2, BCL6, BEND3, BEX1, BIRC3, BLNK, BLTP2, BMP7, BOD1, BPTF, BRD8, BRMS1L, BRPF3, BTAF1, BTBD2, BTBD3, BTG1, BTG2, BTN3A1, BTN3A3, BTRC, BYSL, C1QTNF1, C1QTNF6, C2CD4A, C3orf38, C5orf24, CA5B, CACNB1, CALM3, CALML5, CALML6, CAMSAP3, CAMTA1, CANX, CARHSP1, CATSPERB, CBX1, CCDC120, CCL20, CCNA2, CCND1, CCT6B, CDAN1, CDC14B, CDC23, CDC25A, CDC25B, CDCP1, CDK16, CDK6, CDKN1A, CDKN2B, CEBPG, CELF2, CEMIP2, CEP170B, CFI, CHERP, CHRAC1, CIAO2B, CKAP5, CLDN12, CLDN9, CLTA, CMPK1, CMSS1, CNIH4, CNOT12, CNOT2, CNOT4, CNOT6, CNOT7, COA4, COL1A1, COL1A2, COL3A1, COL4A1, COL5A3, COPS7B, COQ2, CPEB2, CPEB3, CPPED1, CPSF1, CREBRF, CRELD2, CSE1L, CSNK1D, CTNNB1, CTNNBIP1, CTNNBL1, CTNND1, CTSA, CTSB, CTSC, CUL4B, CUTA, CXCL8, CYP26B1, CYP27B1, DAPK3, DBF4, DBN1, DCAF7, DCST2, DDIT4, DDN, DDR1, DDX11, DDX42, DDX46, DDX5, DEMA1, DENND3, DEPP1, DESI2, DHX36, DICER1, DIP2A, DKK1, DLST, DMKN, DNAJA4, DNAJB11, DNAJB14, DNMBP, DOCK5, DPF1, DPP8, DPP9, DRD5, DRG2, DSC3, DSN1, DSP, DST, DUSP6, DYNC1H1, E2F1, E2F3, EAF1, ECD, EDF1, EEF1A1, EEF2, EEF2K, EGFL7, EGFR, EIF6, ELOVL2, EMC6, EML1, EML4, EN2, ENPP5, EPB41L2, EPHA7, ERBB3, ERCC6L, ERRFI1, ETFA, ETNK2, ETS2, EXD2, EXOC3, EXPH5, FAM13B, FAM20B, FAM3A, FAM91A1, FANCD2, FANCI, FASN, FAT3, FBLN5, FBN2, FBXL3, FBXO22, FBXW7, FCHO2, FGA, FGF2, FKBP14, FLNA, FMO1, FREM2, FRMPD4, FRZB, FSCN2, FURIN, FYCO1, G2E3, G3BP1, GABPA, GABRP, GALNT3, GANAB, GAR1, GARRE1, GATAD2B, GCNT2, GCSAML, GEMIN5, GFPT2, GJB1, GLI1, GNAS, GNG8, GOLGA5, GOLGA7, GOSR1, GOT2, GPAM, GPD1L, GPI, GPNMB, GPR137B, GPRASP3, GRIN2D, GXYLT1, H1-10, H1-4, H2AC13, H2BC21, H6PD, HBP1, HDAC10, HDAC5, HEATR6, HES6, HMGA2, HMGCR, HNF4A, HNRNPA3, HNRNPM, HNRNPU, HOXA10, HOXC4, HPRT1, HSD17B8, HSF1, HSP90AA1, HSPA5, HSPA9, HTRA1, HYAL1, IFI16, IFITM3, IGF2R, IGHMBP2, IMPDH2, INO80D, INPP5F, INSIG1, INTS8, IP6K1, IPO4, IRF1, IRF2BP2, IRS1, IRS4, ITGB6, ITIH1, IVNS1ABP, JARID2, KANSL1, KCNC4, KCNN4, KCTD7, KDM3B, KHDC3L, KHSRP, KIAA1549, KIDINS220, KIF11, KIF5B, KIFC2, KIFC3, KLC2, KLF4, KLF9, KLHL28, KLHL4, KLRC1, KMT2C, KXD1, LAMP2, LAMTOR4, LCORL, LDLR, LDLRAP1, LHFPL4, LIG4, LIMA1, LIN7C, LONP1, LPCAT1, LRRC41, LRRC8A, LYPD3, MAGEA12, MAGEA6, MAML2, MAN1C1, MAP2K4, MAP3K1, MAP3K10, MAP3K4, MAPK1, MAPK9, MAPRE1, MAST4, MATR3, MBLAC2, MCFD2, MCM5, MCM7, MCUB, MDC1, MECP2, MECR, MED1, MED14, MED24, MEF2A, MEGF9, MEPCE, MET, MFGE8, MIB1, MKI67, MLH3, MMP13, MMP2, MNX1, MOV10, MPV17, MRC2, MROH1, MRPS28, MRRF, MS4A14, MSH3, MSL3, MSMO1, MTHFR, MTMR2, MTMR3, MTMR4, MTOR, MXI1, MYCBP2, MYF6, MYL12B, MYL6, N4BP1, NARF, NAV2, NCOA2, NDRG3, NDUFB11, NEIL1, NF2, NFATC2IP, NFKBIZ, NIBAN1, NIBAN2, NIN, NKIRAS2, NKRF, NMD3, NOBOX, NOC3L, NOC4L, NOP2, NOS2, NPR1, NPR3, NPTX1, NPY, NR1D2, NR2C2AP, NRCAM, NRIP1, NSD1, NSMCE3, NSUN5, NTN4, NUCKS1, NUP205, NUP214, NXF3, OBSCN, OCRL, OFD1, OLFML2B, OSMR, OTUD1, OXSR1, PABIR3, PAPOLA, PATJ, PAX3, PAX7, PBRM1, PCDHGA11, PCK2, PCMTD2, PDCD4, PDCD6IP, PDLIM5, PDXK, PEA15, PFDN1, PGAP6, PHF19, PHLDA2, PHOX2A, PIAS3, PIK3AP1, PIP4P1, PKD2L1, PKDCC, PKHD1L1, PKM, PKN2, PLAGL2, PLD4, PLEKHM3, PLXDC2, PML, PNN, PNPLA6, POGLUT2, POGZ, POLQ, POLR2A, POLR2C, POMT2, POU2F3, POU3F2, POU4F1, PPA1, PPAT, PPIA, PPM1A, PPM1D, PPP2R2A, PPP2R2C, PPP6R2, PQBP1, PRDM16, PRKAB2, PRMT1, PROCA1, PRPF8, PRR12, PRRC2B, PRRC2C, PRSS21, PSG1, PSMA3, PSMB1, PSMC1, PSMD10, PSPH, PTAR1, PTCD3, PTK2B, PTPN11, PTPRD, PTTG1, QKI, RAB23, RAB3GAP2, RAB5A, RAB9B, RABGGTB, RACK1, RAD51C, RALBP1, RALGDS, RANBP10, RAPGEF1, RAPH1, RARA, RASA1, RASGRF1, RAVER2, RBM26, RBM27, RBM33, RBM39, RBM4B, RBPJ, RBSN, RECK, RFK, RGPD5, RGS17, RHOBTB1, RHOV, RHPN2, RICTOR, RING1, RIOK2, RNF130, RNF2, RPAP1, RPE65, RPIA, RPL12, RPL13, RPL3, RPLP1, RPP30, RPRD2, RPS2, RPS27, RPS5, RPTOR, RRP1B, RTF2, RTN4, RUNDC3B, RUNX1, RUNX1T1, RUNX2, S100A16, S1PR1, SAMD5, SAMTOR, SAT1, SAV1, SCAF4, SCD, SCFD1, SCGB1D1, SCGB2A2, SCOC, SDC1, SEC16A, SERPINE1, SESN2, SF1, SFRP1, SH3D19, SHISA2, SHMT1, SHOC1, SIGMAR1, SIK1, SKAP2, SLC11A2, SLC19A3, SLC1A5, SLC25A28, SLC28A1, SLC29A2, SLC35B4, SLC37A1, SLC38A1, SLC38A5, SLC39A10, SLC39A12, SLC3A2, SLC46A2, SLC7A5, SMAD3, SMAD4, SMAD5, SMARCAD1, SMN2, SMPDL3A, SMYD1, SNAI2, SNRNP200, SNRPB2, SNX16, SOCS5, SORCS2, SPAG9, SPARC, SPI1, SPIN4, SPMIP4, SPOUT1, SPRY4, SPTLC1, SPTSSA, SRCAP, SREBF1, SRGAP3, ST3GAL5, STAG1, STAG2, STEAP3, STK16, STK4, STMN1, STT3B, STX12, STXBP1, SYNE2, SYNPO2, SYVN1, TANGO6, TAX1BP3, TBC1D16, TCAF2, TCEA1, TCERG1, TCF3, TCF7L1, TCIM, TDRD3, TEDC2, TERT, TES, TEX36, TFE3, TFRC, TGFBI, TGFBR1, TGIF2, THRA, TIA1, TIGD3, TLCD5, TM9SF3, TMED7, TMEM109, TMEM126A, TMEM168, TMEM170B, TMEM184B, TMEM187, TMEM214, TMEM255A, TMEM43, TMEM91, TMPRSS11A, TMPRSS13, TNKS2, TNPO2, TNPO3, TNS4, TNXB, TOP2A, TPD52, TPST2, TPX2, TRAF3IP2, TRIP10, TRMT5, TRPM7, TSC1, TSHZ3, TSNARE1, TSPAN6, TSPYL4, TSR1, TTC39B, TTLL4, TUBA1A, TUBA1B, TUBB2A, TULP4, TUSC1, TXLNA, TXNDC16, TXNL1, TYW3, TYW5, UBE2J2, UBE2L3, UBE3B, UBE4A, UBN2, UBR1, UBR7, UGP2, UNC45A, USP9X, UTP3, UVSSA, UXT, VAC14, VAV2, VDAC2, VDR, VEGFA, VLDLR, VMA21, VPS13A, WASHC2C, WEE1, WNK1, WNK3, WNT3A, WNT5A, WWC1, XYLT1, YES1, YLPM1, ZAP70, ZBTB10, ZBTB20, ZBTB21, ZBTB3, ZBTB33, ZBTB34, ZC3H18, ZCCHC14, ZFAND5, ZFHX3, ZFP41, ZFP90, ZNF214, ZNF350, ZNF385A, ZNF432, ZNF45, ZNF493, ZNF516, ZNF526, ZNF558, ZNF571, ZNF581, ZNF608, ZNF611, ZNF621, ZNF668, ZNF700, ZNF708, ZNF763, ZNF772, ZNF823, ZNF827, ZRANB1
Column: oncotarget-07-12598-s004.xls-stageⅡ_related_LCeNET-mRNA
Caption: contains only 839 nodes (88 miRNAs, 139 lncRNAs and 612 mRNAs) and 2046 edges (**Supplementary File 4**)

Genes (912): AAAS, AARS2, ABCA7, ABCF1, ABHD16A, ACIN1, ACSL6, ACVR1B, ACVR2A, ACVR2B, ADAM12, ADARB1, ADD1, ADH5, AFF4, AGER, AGPAT1, AHCTF1, AHDC1, AKAP11, AKAP9, AKT2, ALDH18A1, ALDH5A1, ALDH8A1, ALMS1, ALX1, AMD1, AMMECR1L, ANAPC13, ANKHD1, ANKRD11, ANKRD13D, ANKRD52, ANP32A, AP1G1, APAF1, APBB2, APC, API5, ARHGAP12, ARHGAP19, ARHGAP28, ARHGEF7, ARID1A, ARID4B, ARIH2, ARL16, ARL5B, ARL6IP1, ARL6IP6, ASB1, ASH1L, ASPNAT, ASXL1, ASXL2, ATG14, ATG16L2, ATN1, ATOSA, ATP13A2, ATP2B1, ATP5MC2, ATP7B, ATRX, ATXN1, ATXN7, ATXN7L3, AXIN2, AZU1, B2M, BAG6, BAMBI, BAZ1A, BAZ2A, BBS10, BCL2L11, BCL7C, BCLAF1, BIRC6, BLTP3A, BMP1, BMS1, BPTF, BRCA1, BRD8, BRMS1L, BRPF3, BRWD1, BTAF1, BTBD3, BTBD7, BTF3, BTN3A1, BTN3A3, BTRC, BYSL, C5orf24, C6orf58, CABIN1, CACNA1C, CACNB2, CAD, CALCB, CALML6, CAMKK2, CARF, CASP14, CASP9, CBX5, CBX7, CCAR1, CCDC14, CCDC47, CCDC88B, CCNF, CCNJ, CCNL1, CCNT1, CCNT2, CD160, CD46, CDAN1, CDC25A, CDC25C, CDC42, CDC5L, CDC73, CDCA3, CDH2, CDK17, CDK4, CDK6, CDK9, CDKN1A, CENPQ, CEP170, CEP192, CFB, CHD1, CHD4, CHTF18, CHUK, CIC, CIITA, CKAP5, CLCC1, CLCN7, CLN8, CMTM4, CMTR1, CNIH4, CNOT1, CNTRL, COL15A1, COL1A1, COL1A2, COL3A1, COL4A1, COL4A2, COL5A3, COMMD4, COPS7B, COPZ1, CPAP, CPEB4, CPT1B, CRAMP1, CREB3L2, CREBL2, CREBRF, CRNKL1, CROT, CSNK2A1, CSRNP3, CTDSP2, CTNNAL1, CTNNB1, CTNNBL1, CUTA, CUZD1, CYP26B1, CYTH1, DARS2, DCAF16, DCAF8, DCST2, DCTN4, DDX11, DDX17, DDX47, DDX5, DDX6, DEK, DENND3, DENND4B, DESI2, DHX30, DHX37, DHX57, DHX9, DICER1, DIDO1, DIP2A, DLK1, DLX5, DMD, DMTF1, DNAAF9, DNAJC11, DNAJC2, DNAJC27, DNHD1, DNMT3A, DOCK5, DPF1, DPY19L3, DSTYK, DUT, DYNC1LI2, DYNLL1, E2F1, E2F3, E2F6, EAF1, EARS2, ECT2, EDRF1, EEF1A1, EEF1E1, EEF1G, EEF2, EEIG1, EFCAB13, EFCAB14, EFTUD2, EHBP1L1, EHMT2, EIF3A, EIF3E, EIF3F, EIF4A2, EIF4B, EIF4E2, EIF4G3, ELMO2, ELOA, EMC1, EML1, EML4, ENO1, EP300, ERCC6L, ESPL1, ESRP1, ESRP2, EWSR1, EXOC2, EXOSC10, EZH1, EZH2, F2, FAM171A2, FAM3A, FANCA, FANCE, FBN1, FBXL19, FBXL3, FCHSD1, FEM1B, FEM1C, FEN1, FGD2, FGFR1, FHIP1B, FNDC9, FOXO3, FPGT-TNNI3K, FUBP1, FUS, FXR1, G3BP2, GAREM2, GATAD2B, GCC2, GCLC, GCN1, GCSH, GDI2, GFPT1, GFPT2, GGA2, GIGYF1, GINS1, GLO1, GLRX2, GLYR1, GMNN, GOLGA8B, GOSR1, GPAM, GPN1, GRIK5, GSK3B, GTF3C1, GXYLT1, H2AX, HACE1, HARS1, HARS2, HAUS2, HBP1, HCFC1, HDAC4, HEATR6, HECTD2, HELZ, HERC1, HERPUD1, HIVEP1, HK2, HMGA2, HMGXB3, HMOX1, HNRNPA1, HNRNPA2B1, HNRNPC, HNRNPDL, HNRNPH1, HNRNPL, HNRNPM, HNRNPU, HOXA6, HOXC10, HOXC11, HP1BP3, HSD17B3, HSPA8, HSPA9, HSPB1, IFT38, IGF1R, IGF2BP2, IGF2BP3, IGIP, IL17B, ILF3, IMP3, IMPDH2, INCENP, INKA2, INO80D, INPP4A, INPPL1, INTS6, IPO8, IRF1, IRF2BP2, IRF9, ISLR2, ITGA5, ITIH4, JARID2, JHY, KANSL1, KANSL2, KAT6A, KAT6B, KCNJ14, KDM6B, KDR, KHDRBS1, KIAA2013, KIF11, KIF1B, KIF2C, KIF3B, KIF4A, KIFC1, KIFC2, KLF11, KLF12, KLHL3, KMT2A, KMT2C, KMT5B, KRTAP4-5, LARS1, LATS2, LBR, LCA5, LCAT, LCLAT1, LCOR, LCORL, LENG8, LIMA1, LMNB1, LMNB2, LONRF2, LRRFIP1, LSM14B, LUC7L, LUC7L2, LUC7L3, LYRM7, MAP3K2, MAPK1, MAPK14, MARCKSL1, MATR3, MAZ, MBD6, MBTD1, MBTPS1, MCCC2, MCFD2, MCM2, MCM3, MCM3AP, MCM4, MCM7, MCM8, MCRS1, MDC1, MDM4, MDN1, MED23, MEGF8, MEPCE, METTL21A, MEX3A, MFN2, MGA, MIB1, MINDY2, MKI67, MLF2, MMP2, MMS19, MMS22L, MMUT, MORF4L1, MPDZ, MPV17, MROH1, MROH7, MRPL13, MRPS25, MRPS34, MRS2, MS4A14, MSANTD2, MSANTD4, MSH2, MSH6, MSL2, MTCL2, MTMR4, MTNAP1, MTSS2, MUC1, MUC5B, MYBBP1A, MYCBP2, MYH10, MYO1D, MYO5A, NAA15, NAA25, NACA, NASP, NBEAL2, NCAM2, NCAPD2, NCAPG, NCKAP5L, NCOA6, NDUFAF7, NECAP1, NEFM, NEK1, NELL1, NEMP1, NF1, NFAT5, NFATC2, NFE2L2, NFKBIZ, NID1, NIN, NISCH, NKD1, NKTR, NME4, NMRK2, NOB1, NOP14, NOP2, NOP53, NOTCH4, NOVA1, NPM1, NPM3, NR2C2, NR4A1, NREP, NUDT21, NUMB, NUP214, NUP42, NUSAP1, NXT2, ODC1, OGT, ORC1, OSBPL9, OSGEPL1, OTUD4, PACRGL, PAN2, PAN3, PARP1, PARP10, PARP15, PAXBP1, PBRM1, PBX2, PBXIP1, PCBP2, PCMTD2, PCNT, PDCD6IP, PDE3B, PDIK1L, PDP1, PDPK1, PDPN, PDZD2, PEBP1, PER2, PEX1, PEX14, PFAS, PFDN6, PGD, PGGHG, PHB1, PHF8, PHIP, PHLDB2, PHRF1, PIKFYVE, PKD2, PLAC8L1, PLAGL2, PLCG1, PLCXD2, PLXNA3, PLXNB1, PNISR, PNN, POGZ, POLE, POLE3, POLN, POLQ, POLR2D, POLR3E, POM121, POU2F1, PPFIA4, PPIL1, PPIL4, PPP1CC, PPP1R12C, PPP1R9A, PPP3R1, PPP6R3, PPRC1, PRDM1, PREB, PRICKLE4, PRIM1, PRKAB2, PRPF39, PRPF40A, PRPF40B, PRPF8, PRR14L, PRRC2A, PRRC2B, PRRC2C, PRSS53, PSMA2, PSME3IP1, PSME4, PTCD3, PTCH1, PTGS2, PTK7, PTP4A1, PTPN11, PTPN14, PTTG1, PUM2, PYGB, PYGO2, QKI, RAB2A, RAB35, RAB36, RACK1, RANBP10, RANBP2, RAPGEF1, RAPGEF2, RAPGEF3, RAPGEF6, RASA1, RASA2, RASAL2, RBBP5, RBFOX2, RBL2, RBM12, RBM19, RBM33, RBM39, RBM4B, RBM6, RBSN, RCN3, RECK, REPS1, REV1, RHBDD1, RHOT1, RHOT2, RICTOR, RIMS3, RING1, RMND5A, RNF2, RNF38, RO60, RORA, RPAP1, RPL10, RPL12, RPL13, RPL14, RPL15, RPL19, RPL21, RPL26, RPL27A, RPL3, RPL30, RPL31, RPL5, RPL6, RPL7L1, RPLP0, RPLP1, RPRD2, RPS10, RPS17, RPS2, RPS21, RPS23, RPS24, RPS27, RPS27A, RPS3, RPS5, RPS6KB1, RPS7, RPS8, RPS9, RRM2, RRP12, RRP15, RSRC2, RSRP1, RTL10, RUFY2, RUNX1T1, SALL1, SCARB1, SCLY, SEC16A, SECISBP2, SELENBP1, SELENON, SENP1, SENP3, SERTAD2, SETD1B, SETD2, SF1, SFI1, SFPQ, SH2D3C, SH3BGRL2, SINHCAF, SIRT1, SKI, SKIC2, SLC10A7, SLC17A2, SLC25A36, SLC25A42, SLC2A3, SLC35A1, SLC5A6, SLC6A16, SLC7A6, SMARCAD1, SMARCC1, SMG1, SMG5, SMO, SMURF1, SNRK, SNRNP200, SNRNP48, SNRNP70, SNRPB2, SNX6, SNX9, SON, SOX4, SP1, SP3, SP4, SPARC, SPATS2, SPEN, SPG11, SPRTN, SPTBN1, SRCAP, SREK1, SRGAP3, SRRM2, SRRT, SRSF11, SRSF6, SRSF7, SRSF9, SSRP1, STAU1, STK33, STK4, STRIP1, STX16, SUCLA2, SUPT16H, SUPT3H, SYNE1, SYNE2, SYVN1, TAB2, TAF1, TAF1C, TANC2, TAOK1, TBC1D14, TBC1D2B, TBC1D4, TBP, TCERG1, TCP1, TDRD3, TELO2, TET3, TFAP4, TGFBI, TGFBR2, TGIF2, TGOLN2, THRA, TIA1, TIMM9, TJAP1, TM9SF3, TMEM126A, TMEM147, TMEM161B, TMEM187, TMEM245, TMEM86B, TMEM87B, TMEM94, TMPO, TMTC3, TNFAIP2, TNPO3, TNRC6A, TNRC6B, TOB2, TOE1, TOMM20, TOP3A, TPRKB, TPT1, TRAF1, TRAF7, TRIM65, TRIR, TRPM8, TRRAP, TSC1, TSC2, TSLIG3B, TSNARE1, TSPYL4, TSR1, TTLL4, TUB, TUBA1B, TUBB, TUBGCP6, TUT1, TUT4, UBA2, UBAP1, UBE2G2, UBN2, UBR1, UBR4, UBR5, UBTD2, UEVLD, UFC1, UGDH, UQCC2, USP24, USP34, UTP14C, VASH1, VAV2, VEGFA, VILL, VPS13B, VPS39, VPS41, VSIG1, WAC, WASHC2C, WDR37, WDR6, WDR62, WDR77, WLS, WNK1, XPO1, XPO4, XRN2, YLPM1, YOD1, YTHDC1, YTHDC2, ZAP70, ZBTB3, ZBTB39, ZBTB5, ZC3H11A, ZC3H12C, ZC3H7B, ZCCHC14, ZER1, ZFC3H1, ZFHX3, ZFP90, ZKSCAN8, ZMYND8, ZNF217, ZNF226, ZNF236, ZNF251, ZNF260, ZNF264, ZNF318, ZNF33A, ZNF384, ZNF417, ZNF426, ZNF432, ZNF45, ZNF493, ZNF512B, ZNF532, ZNF559, ZNF562, ZNF581, ZNF585B, ZNF587, ZNF594, ZNF608, ZNF618, ZNF638, ZNF667, ZNF689, ZNF74, ZNF780A, ZNF793, ZNRF3, ZSCAN29, ZXDC
Column: oncotarget-07-12598-s004.xls-stage_Ⅲ-related_LCeNET-mRNA
Caption: contains only 839 nodes (88 miRNAs, 139 lncRNAs and 612 mRNAs) and 2046 edges (**Supplementary File 4**)

Genes (606): AAAS, AARS2, ACIN1, ADCY6, AEBP2, AFF4, AGBL2, AGO3, AKAP11, AKAP12, AKAP13, AKAP9, AKR7L, AKT3, ALDH1A2, ALMS1, ALS2, AMPD3, ANAPC5, ANKH, ANKHD1, ANKRD11, ANKRD13D, ANKRD17, ANKRD52, ANPEP, APC, APRT, AQP12B, ARHGAP28, ARHGAP33, ARHGEF25, ARID1A, ARID1B, ARID2, ARIH2, ARL16, ARMC2, ASB1, ASXL1, ATG14, ATM, ATOSA, ATP13A2, ATP6V1C1, ATXN1, ATXN2L, ATXN7, ATXN7L3, BAMBI, BAZ2A, BCL2L11, BCL2L2, BCLAF1, BDP1, BICRA, BIRC6, BMI1, BNC2, BOD1L1, BRAT1, BRD2, BRD4, BRINP2, BRWD1, BTAF1, BTF3, BZW1, C16orf46, C1orf122, C4orf17, CAB39L, CACNB1, CACNB2, CAD, CALCB, CASP9, CAV2, CBX2, CCAR1, CCDC14, CCDC57, CCL1, CCND2, CCNL1, CCNT2, CCT3, CD101, CD177, CD36, CDAN1, CDC25A, CDH19, CDK11A, CDK18, CDK6, CENPT, CEP192, CEP97, CFHR2, CFL1, CHD5, CHERP, CIB1, CIC, CKAP4, CLCN7, CLK1, CNDP1, CNOT9, CNTN1, COL13A1, COL2A1, COL4A2, COL7A1, CPNE7, CPSF6, CRAMP1, CRHBP, CSF1, CTDSP2, CXCL8, CXCL9, CYP26B1, D2HGDH, DAP, DCAF4L2, DCAF8, DCST1, DDAH1, DDX11, DDX17, DDX42, DEFB4A, DEK, DENND3, DENND4B, DGKD, DHX57, DMBX1, DMTF1, DNAJC11, DNAJC27, DNHD1, DRC11, DSTYK, DTX3, DUT, E4F1, EDRF1, EEF1B2, EEF2, EHBP1L1, EHD1, EIF3F, EIF4E2, EIF4G2, EIF4G3, ELOVL4, ELP1, ELP2, EN2, EP300, EPC1, EPHA4, ESR2, ESRP1, ETV6, EXOSC10, EYA4, EZH1, FABP4, FADD, FAM135A, FAM222B, FAM89A, FAM91A1, FBXO11, FBXO41, FGD3, FGD6, FHIP2B, FKBP7, FNDC9, FOXK1, FRMPD4, FXR2, FYN, GABRE, GATAD2B, GCC2, GDF11, GIGYF1, GINS4, GLI3, GMNN, GMPPA, GNRH1, GOLGA3, GOLT1B, GPNMB, GPR180, GSTM2, GTF2A2, GTF3C1, H1-1, H3-4, HACE1, HCFC1, HDLBP, HGD, HIC2, HIPK2, HMGA2, HNRNPH1, HOXA10, HOXA7, HOXC10, HOXC13, HOXC4, HOXD13, HP1BP3, HSD17B3, HTRA1, IGDCC3, IGF1R, IGF2BP1, IKZF4, ILF3, INO80D, INPP5E, INPPL1, INSIG2, INTS11, IP6K2, IRGQ, ITPR3, JADE1, KANK2, KANSL2, KAT2A, KCND3, KDM3B, KDM5C, KDSR, KHDRBS1, KHNYN, KIF1A, KIF1B, KIF21A, KIRREL1, KIT, KLHL3, KLHL42, KMT2A, KMT2C, KMT5C, KPNA5, KRI1, KRTAP4-6, LAMA5, LAMTOR2, LAMTOR5, LATS1, LDHB, LEFTY1, LEMD3, LENG8, LIN28B, LMAN2L, LMBR1L, LONRF2, LRRC8D, LUC7L2, LYST, MAGEA12, MAP3K1, MAP3K12, MAPK7, MAPK8, MAPK8IP3, MAT2A, MDM2, MDM4, MDN1, MEF2A, MFN2, MGAM, MIER2, MINDY2, MOB1B, MOV10, MROH7, MRPS35, MRPS6, MSANTD2, MSH6, MTHFR, MTUS2, MYLK3, MYO5C, MYO9B, NACA, NACC2, NAIP, NBEA, NCKAP5L, NCOA6, NCOR2, NDE1, NES, NFAT5, NHERF2, NHP2, NHSL1, NID1, NISCH, NKTR, NKX2-5, NLE1, NOB1, NOL4, NOP53, NPM1, NR6A1, NREP, NRXN1, NSRP1, OBSCN, OGA, OGT, OPTN, OR11A1, ORAI2, OSBPL8, OSMR, OTUD1, PACS1, PACSIN3, PAGE2, PAGE2B, PAN2, PAXBP1, PBX3, PBXIP1, PCDHGA3, PCMTD2, PCNT, PDCD5, PDE3A, PDE3B, PDK4, PDLIM5, PDPR, PFN1, PHC2, PHETA1, PHF12, PHF8, PHRF1, PIGF, PIP4P1, PIP5K1C, PLAGL1, PLAGL2, PLIN3, PLS1, PLXNB1, PML, PNPLA6, POGLUT2, POM121, POMP, PPARD, PPARG, PPARGC1A, PPFIBP1, PPIL4, PPOX, PPP1CC, PPP1R10, PPP1R12C, PPP1R9A, PPP6R2, PRAP1, PRICKLE4, PRPF40B, PRR12, PRRC2A, PRRC2B, PSD3, PTCD3, PTGDS, PUM2, PURB, PXDN, RAB11FIP1, RAB23, RAB3B, RAB5C, RAB8B, RAB9B, RABL6, RACK1, RAD52, RALGAPB, RANBP10, RANBP2, RASAL2, RBM33, RBM34, RBM39, RBM5, RBM6, RBMS3, REDIC1, RELCH, REPS1, RERE, RESF1, REV1, REXO1, RFFL, RHOT2, RICTOR, RIDA, RIIAD1, RING1, RNF144A, RNF44, ROCK2, RPL12, RPL13, RPL13A, RPL15, RPL18, RPL26, RPL27A, RPL3, RPL31, RPLP0, RPRD1A, RPS14, RPS17, RPS24, RPS27, RPS27A, RPS6, RPS7, RREB1, RRM2, RSRC2, RSRP1, RTN4, RUFY2, RUNDC3B, RUNX2, RUSC2, S100A2, SEC14L4, SECISBP2, SEPHS2, SERPIND1, SETD1A, SETD1B, SETD5, SFPQ, SH3GLB2, SLC12A4, SLC19A1, SLC35E2B, SLC4A7, SLC52A1, SLC7A6, SLTM, SMARCA4, SMARCC2, SMG5, SMO, SMTNL1, SMUG1, SNAPC5, SND1, SNRNP200, SNRNP70, SNRPA1, SOCS2, SON, SORCS2, SOX8, SP1, SPEN, SPG11, SPRED1, SPTAN1, SPTBN2, SREK1, SRRM2, SRRT, SRSF10, SRSF11, SRSF6, SRSF7, ST3GAL5, STAMBPL1, STK38, STK40, STOX2, STRADB, STX16, STX1A, SUOX, SUPT6H, SUPV3L1, SV2A, SYNE2, SYVN1, TAB2, TAF1C, TAF6L, TBC1D14, TBP, TCEAL1, TCF19, TCP11L1, TELO2, TENT5C, TERT, TET3, TEX36, TFCP2, TGIF2LX, TJAP1, TMEM255A, TMPO, TMT1A, TNFAIP1, TNFRSF6B, TNRC18, TNRC6A, TOMM20, TPT1, TRAM2, TRIB2, TRIB3, TRIM2, TRIM65, TRMT1, TRPM7, TSC1, TSPYL4, TTC1, TTC6, TTLL4, TUBB, TUBGCP6, TXLNA, TXN, UBD, UBE2E3, UBE2F, UBE2O, UBE3B, UBR4, UGDH, ULK1, UNC45A, UPF2, USP24, USP34, USP42, VAV2, VEGFA, VIM, VPS39, VPS4B, WDR18, WDR19, WDR26, WDR6, WNK1, WNT10B, XPO1, YTHDC2, ZAP70, ZBTB39, ZC3H11A, ZFC3H1, ZFHX3, ZIC2, ZNF260, ZNF426, ZNF432, ZNF512B, ZNF562, ZNF572, ZNF587, ZNF609, ZNF641, ZNF667, ZNF763, ZNF776, ZNF80, ZNF83, ZSCAN29, ZXDC
Column: oncotarget-07-12598-s004.xls-stage_Ⅳ-related_LCeNET-mRNA
Caption: contains only 839 nodes (88 miRNAs, 139 lncRNAs and 612 mRNAs) and 2046 edges (**Supplementary File 4**)

Genes (40): AHCYL2, AP2B1, CCND1, CFI, CSE1L, CTSA, CYP26B1, DDIT4, DICER1, EML4, EN2, FAT3, FGF2, FLNA, HSP90AA1, IRS1, KCNC4, KHSRP, LDLR, LIMA1, MAPK9, NAV2, PDCD4, PNN, PRKAB2, PSG1, RAPGEF1, RECK, RPS2, SCGB1D1, SLC1A5, SLC25A28, SLC3A2, SMAD4, SREBF1, TIGD3, VEGFA, WNT3A, ZBTB34, ZCCHC14
Column: oncotarget-07-12598-s005.xls-Hubs_in_stage_Ⅱ-related_LCeNET-Unnamed_0
Caption: 10, 8 and 7 lncRNAs were identified as HublncRs in three progression-related LCeNETs respectively (**Supplementary File 6**)

Genes (45): AKAP11, ANKHD1, ANKRD11, APBB2, ARID1A, ASXL2, ATXN7, BTAF1, BTBD3, BTRC, CCNJ, CHD4, CHUK, DMTF1, DNAJC27, DOCK5, GATAD2B, GOLGA8B, HCFC1, HNRNPH1, HNRNPU, INO80D, MCM3AP, MDM4, PFAS, PNISR, PNN, POGZ, POLE, PRR14L, PRRC2A, RBM33, RBM39, RPLP0, RPS2, SFI1, SMARCAD1, SRRT, SRSF11, STX16, TIA1, TUBB, TUT1, VEGFA, ZFC3H1
Column: oncotarget-07-12598-s005.xls-Hubs_in_stage_Ⅲ-related_LCeNET-TP73-AS1
Caption: 10, 8 and 7 lncRNAs were identified as HublncRs in three progression-related LCeNETs respectively (**Supplementary File 6**)

Genes (27): AAAS, ACIN1, ARID1A, ATM, BTAF1, CAD, DENND4B, EPC1, FOXK1, GIGYF1, GOLT1B, HNRNPH1, IKZF4, INO80D, KMT2C, MDM2, MDM4, MDN1, NCKAP5L, PRRC2B, RAB23, RPLP0, RPRD1A, SETD1B, SPEN, SRRM2, TSC1
Column: oncotarget-07-12598-s005.xls-Hubs_in_stage_Ⅳ-related_LCeNET-XIST
Caption: 10, 8 and 7 lncRNAs were identified as HublncRs in three progression-related LCeNETs respectively (**Supplementary File 6**)

Paper: PMC4914307
